Paper: PMC4078926
Gene lists read by software from the paper's tables and supplementary files (Rummagene). Names were converted to human gene symbols, whatever the organism studied; row order is not kept.

Column: fnhum-08-00482.nxml--Measure
Caption: of deviant subject per group on each of the variables are presented in Table **6**  Individual deviancy analysis for each variableLiteracyPARANVSTMRTFMIDHINTCASPA
Genes (5): FMOD, HINT1, ID1, POMT1, RAN
